Source: Rummagene, which extracts columns of genes from supplementary tables. Genes are given as human symbols even where the study used another organism, and not in the table's order.

Genes (17): TIPARP TOX MASP1 BTLA IRF1 HOXB3 CFB CXCL6 CXCL8 PF4 MPIG6B PIK3CG ACTN1 CXCL1 FCER2 SLAMF6 AXL
Column: 13567_2022_Article_1105.nxml--mRNA_name
Caption: considered one part of DE lncRNA targets (Additional file 2). Eventually, a total of 8**5**  A part of lncRNA-mRNA pairs related to immune systemCXCL1CXCL8LOC102182683CFBCXCL6LOC108634235FCER2PF4PIK3CGIRF1LOC102169209AXLTIPARPSLAMF6BTLAACTN1TOXMASP1HOXB3MPIG6B

Paper: PMC9617334
